Paper: PMC9402512
Source: Rummagene, which extracts columns of genes from supplementary tables. Genes are given as human symbols even where the study used another organism, and not in the table's order.

Column: 12017_2021_8694_MOESM1_ESM.docx-5-Gene
Caption: Supplementary file1 (DOCX 1940 kb)
Genes (25): KIR3DL2, TARP, FCER1A, CX3CR1, GCHFR, GZMA, STAT3, FGFBP2, STAT1, PHB1, TNFAIP6, SDHA, MYC, CHPT1, FCRL6, WLS, CASP5, MS4A2, TLR4, GSK3B, NAIP, PHB2, SH2D1B, GAPDH, XCL2

Column: 12017_2021_8694_MOESM1_ESM.docx-6-Gene1; 12017_2021_8694_MOESM1_ESM.docx-8-Gene
Caption: Supplementary file1 (DOCX 1940 kb)
Genes (19): XCL2, KIR3DL2, GZMA, TARP, FCER1A, WLS, GSK3B, KLRB1, CASP5, STAT3, AMMECR1, NAIP, MYC, STAT1, MS4A2, FGFBP2, FCRL6, TLR4, SH2D1B

Column: 12017_2021_8694_MOESM1_ESM.docx-7-Gene1; 12017_2021_8694_MOESM1_ESM.docx-9-Gene1
Caption: Supplementary file1 (DOCX 1940 kb)
Genes (18): WLS, GSK3B, SH2D1B, KIR3DL2, STAT1, AMMECR1, MYC, NAIP, TLR4, STAT3, FCER1A, CASP5, GZMA, XCL2, FGFBP2, FCRL6, MS4A2, TARP

Column: 12017_2021_Article_8694.nxml--Gene_symbol
Caption: patients and 43 pain-free healthy controls participated in the study (Supplemental Tables 1 and **2**)  Fold changes and P-values of top nine upregulated and downregulated genes in Affymetrix microarraya and qRT-PCRbANOVA P-valueMS4A2CHPT1AMMECR1WLSNAIPTRIM51EPFCER1ATNFAIP6CASP5
Genes (9): NAIP, CASP5, MS4A2, TNFAIP6, CHPT1, NOVA2, FCER1A, WLS, AMMECR1
